Paper: PMC9337853
Gene lists read by software from the paper's tables and supplementary files (Rummagene). Names were converted to human gene symbols, whatever the organism studied; row order is not kept.

Column: elife-77969-supp2.docx-0-Antibody
Caption: in Koutsakos et al., 2021; Thevarajan et al., 2020, using two human antibody panels (**Supplementary file 2**)  Whole blood immunophenotyping and CD4 subtyping antibody panels
Genes (26): B3GAT1, CCR4, CCR6, CCR7, CD14, CD19, CD226, CD24, CD27, CD38, CD4, CD40LG, CD8A, CR2, CTLA4, CXCR3, CXCR5, FAS, ICOS, IL7R, MME, NCAM1, SDC1, TFRC, TIGIT, TNFRSF9
